Paper: PMC7538431
Source: Rummagene, which extracts columns of genes from supplementary tables. Genes are given as human symbols even where the study used another organism, and not in the table's order.

Column: 41419_2020_3036_MOESM1_ESM.docx-0-Supplement_Table_S1_metal_isotope-labeled_antibodies_for_mass_cytometry
Caption: Metal isotope-tagged antibodies (Appendix Table **S1**)  Supplementary Data
Genes (15): SELL, CX3CR1, SPN, ITGAE, CD44, CD19, CD5, ICOS, CD27, CD80, CXCR3, CD4, IL7R, PTPRC, CD38
